Gene lists read by software from the paper's tables and supplementary files (Rummagene). Names were converted to human gene symbols, whatever the organism studied; row order is not kept.

Genes (26): RFX8, PLPP4, MMP1, MMP13, DIO2, GABRB2, INHBA, ADAMTS12, SLC24A2, NTM, C1QTNF3, MYH13, LRRC15, POSTN, MMP11, EPYC, FAP, KCNA1, PVALB, SLC35D3, NETO1, SFRP2, LUM, MFAP5, GRP, ADAM12
Column: v1.xml-Table_1-Upregulated_genes_in_BMet_vs_PT

Genes (20): GRP, LUM, KCNA1, NTM, MMP13, ADAMTS12, EPYC, FAP, MFAP5, ADAM12, DIO2, MMP11, MYH13, LRRC15, PVALB, C1QTNF3, SFRP2, PLPP4, POSTN, NETO1
Column: v1.xml-Table_2-Upregulated_genes_in_BMet_vs_PT

Paper: PMC8767766
